Paper: PMC3333863
Source: Rummagene, which extracts columns of genes from supplementary tables. Genes are given as human symbols even where the study used another organism, and not in the table's order.

Column: gkr1260.pdf-2-Gene_symbol; gkr1260.nxml--Gene_symbol
Caption: from mass-spectrometry analysis of proteins that specifically bind to the α6SSE–CSE are depicted in **Table 1**  Significant candidate proteins which specifically bind to the α6SSE–CSE identified by mass-spectrometry analysisCTCFBUB3TCR1THYN1NELFEZN316HDGFBT3L4NPMZN768PQBP1ZN787LDB1MYCBPUBAP2CN043
Genes (10): BUB3, CTCF, HDGF, LDB1, MYCBP, NELFE, NPM1, PQBP1, THYN1, UBAP2
